Paper: PMC9731540
Source: Rummagene, which extracts columns of genes from supplementary tables. Genes are given as human symbols even where the study used another organism, and not in the table's order.

Column: FSN3-10-4189-s001.docx-1-Gene
Caption: data normalization. The qPCR using custom‐designed primers for the genes is listed in Table **S1**  Table S1 Table S2. Table S3  Click here for additional data file
Genes (58): ABCC3 ACAT2 ACOT2 ADH1A AHR ALDH1A1 APAF1 APOE APOF ATM ATP6V1G2 BAD BAK1 BIRC3 C3 CD40LG CD8A CFLAR COMT CRYAA CYP1A2 DUOX2 EHHADH EPHX1 ERO1B ESR1 FABP1 FAS FMO3 GALNT5 GPX5 GPX6 HERPUD1 HPN HPX HRG HSP90AA1 HSPA8 HSPB1 HSPB7 HSPBAP1 HSPE1 IL5 MDH1 MGMT OGG1 PDYN PNPLA3 PPARA PPIA S100A8 SLC51B SMPD1 TXNL4B UCP1 UCP3 WIPI1 XPC
